Paper: PMC3432976
Source: Rummagene, which extracts columns of genes from supplementary tables. Genes are given as human symbols even where the study used another organism, and not in the table's order.

Column: v1.xml-Table_1-Gene_Symbol
Genes (54): B2M BAG3 BAG4 BAK1 BCL10 BCL2 BCL2A1 BCL2L10 BCL2L11 BIK BIRC2 BIRC3 BNIP3 BNIP3L BRAF CARD6 CASP1 CASP2 CASP3 CASP4 CASP5 CASP6 CD27 CD40 CD40LG CD70 CIDEA CIDEB CTRL DFFA FAS FASLG GADD45A HRK IGF1R LTA MCL1 NOD1 NOL3 PYCARD RPL13A TNF TNFRSF10A TNFRSF11B TNFRSF1A TNFRSF21 TNFRSF25 TNFSF10 TNFSF8 TP53BP2 TP73 TRADD TRAF4 XIAP
